Paper: PMC7216371
Source: Rummagene, which extracts columns of genes from supplementary tables. Genes are given as human symbols even where the study used another organism, and not in the table's order.

Column: 12865_2020_356_MOESM1_ESM.docx-0-Genes
Caption: regard to bovine AMs, our previous RNA-Seq analysis revealed an alteration of ABC-transporters and ACAT**1**  Additional file 1: Supplemental file 1 Figure S1. The difference of expression primary bovine alveolar macrophages (AMs) in response to of BCG infections. The volcano plots showed the difference in the expression of genes in primary bovine alveolar macrophage (AM) infected with BCG at 12 h at a dose of 10 were analyzed RNA-Seq. The results revealed that there were 1111 differentially expressed genes between the infected group and the non-infected group, of which 426 were up-regulated, and 685 were down-regulated. Figure S2. The BCG infection suppresses the expression of ABC-transporters and ACAT1 in bovine alveolar macrophages (AMs). Bovine AMs were infected with BCG at MOI of 10 for 12 h, and the transcripts of ABC-transporters and ACAT1 was assessed by a qRT-PCR assay. (A-E) Inductions of indicated transcripts of bovine alveolar macrophages (AMs) infected with BCG. (A) Fold of changes of ABCA1 transcript over the non-infected cells; (B) Fold of changes of ABCA5 transcript over the non-infected cells; (C) Fold of changes of ABCA6 transcript over the non-infected cells; (D) Fold of changes of ABCG1 transcript over the non-infected cells; (E) Fold of changes of ACAT1 transcript over the non-infected cells. Data represent the mean ± the standard error of the mean (SEM) from three independent experiments. Compared to non-infection control, *: p < 0.05, **: p < 0.01. Suppl. Table 1. Primer sets of qRT-PCR used in this study
Genes (5): ABCA1 ABCA5 ABCA6 ABCG1 ACAT1

Column: 12865_2020_356_MOESM1_ESM.docx-1-Antigen
Genes (8): ABCA1 ABCA5 ABCA6 ABCG1 ACAT1 ATG5 ATG7 MAP1LC3A
